Paper: PMC11152404
Gene lists read by software from the paper's tables and supplementary files (Rummagene). Names were converted to human gene symbols, whatever the organism studied; row order is not kept.

Column: APJCP-25-909-s002.pdf-0-B
Genes (7): CDKN2A, KMT2D, TP53, NOTCH1, NSD1, FAT1, TGFBR2
